Gene lists read by software from the paper's tables and supplementary files (Rummagene). Names were converted to human gene symbols, whatever the organism studied; row order is not kept.

Genes (136): SIGLEC1, SBF2, CBX2, FIBP, PIK3R1, LARP4B, FAT1, GBP6, CIZ1, CASD1, SMARCD2, SMARCA4, PLIN3, PTEN, TBC1D24, LRPPRC, BAZ1A, SUPT7L, ESPL1, TBCD, LTBP1, PDHB, PFKL, BRD8, GPX4, SEC23IP, PHF12, HYAL1, AASDHPPT, PLXNA1, MRPL47, ZNF394, TWIST1, NF2, ZW10, ZNF595, MRC2, RGL1, DST, SNRPB2, SMARCD1, WDR53, MEN1, REV1, CSF2RB, HECTD4, RAB21, KMT2D, PATJ, RHOBTB2, ZBTB40, JAK1, NBR1, STK11, AMBRA1, RAB3A, TANC2, MGA, LRRC41, C8orf76, PPP2R5E, GOLGA5, MED16, BRD7, THRAP3, TCOF1, ERCC6, POLR3H, RIC1, FLCN, KMT2C, GOLGA2, SZT2, PTCH1, PRRC2A, PLCG2, C5, AJUBA, FBL, PAF1, BICRAL, SMAD4, TRIP11, NSF, NSD1, MAP4K4, BCAS3, CLMN, ACAD8, CFAP91, IFT122, ORC2, ARID1A, PLA2G5, CNDP2, GPATCH8, AZI2, SLC37A4, TOP1, USP54, ANKHD1, MAPK8, DENND4A, CCDC186, ISCA1, INTS8, MYRF, SLC25A25, TSC2, DTWD2, RAB28, CHD8, RASA1, NCOR1, WDR45B, DOCK6, IQSEC1, EEF2K, CHKB, PTGR2, NEO1, INSR, LEMD3, HEATR5B, LRRC47, ARHGAP30, CLEC4E, TKT, LRBA, TAF4B, CSNK2A1, TENT4B, TP53, PPP6R3, POP5, UFL1
Column: 41598_2018_25462_MOESM2_ESM.xlsx-S4_NMD-elicit_somatic_PTVs-Unnamed_8
Caption: Supplementary Tables

Genes (103): ADTRP, NCKAP5, HSPG2, MST1R, GABRB3, DCTN5, SESN3, TRIM55, RGS12, TIGD2, DHX35, AMACR, GTPBP3, CAPN10, RGL1, TET2, MYOM3, ALCAM, NF1, BRF1, BAMBI, MAMDC4, TRAP1, SEMA7A, PPT2, EPHA1, CHL1, FPGT, SLC38A1, KCNK1, SHCBP1, MET, PCDHB5, TUFT1, ZWINT, STK31, PCDHB14, SEC23IP, SYTL2, ITGA2, B3GNT3, MUC6, RNF169, DCAF7, WDHD1, HSPA4L, KDM1B, FGFR2, NLE1, CPNE7, DOCK7, SIAH1, FBXO22, HMBS, TMEM200A, RAET1G, MINDY2, POT1, SERPINA3, BRF2, BAZ1A, CENPK, CELF1, HOMER3, TMEM132A, SPTAN1, ARAP2, SLC7A1, THUMPD2, ABI2, ITGB5, POC5, BZW2, CDKN2A, SPTBN2, DAGLA, CTNNB1, TP53, RRP12, MED30, TMPRSS13, GMPS, FAT1, WASF1, EGF, GM2A, DSCAML1, HMMR, LRRC42, ZNF211, POLR3A, ENO2, TACC3, ABAT, RAD50, TMTC3, RBL1, CYB5R2, TFRC, EGFR, POLE, FAM117B, BCAR1
Column: 41598_2018_25462_MOESM2_ESM.xlsx-S5_SNVs_high_VRD_high_expr-Unnamed_19
Caption: Supplementary Tables

Genes (71): SORBS2, RTKN2, LAP3, PRKAR2B, DST, GPAM, VPS13D, TNRC6C, TSEN2, RGS3, GBF1, EPHA2, LOXL1, TYRO3, BLTP2, GPD1L, MUC20, HDAC4, ABCA5, GCNT2, ODAD2, ALAS1, NUMB, TMEM74B, MME, NUDT7, ENTPD2, MEIS2, COQ4, COBL, ZNF862, NSD1, KHDRBS3, DCAF10, TET3, LRP1, TLN2, ARHGEF40, ZNF652, TACC2, IDH1, PCDH1, ARNT2, LPCAT1, TMEM51, SLITRK6, CEP162, MST1, FHOD1, EPM2AIP1, TEAD1, MAP9, TMEM131L, ASS1, DGKA, AHNAK2, MAP2, BMS1, CCDC112, HLF, ABCA1, TACC1, ZNF331, ACOT11, KCNMB4, SPATA13, KRT5, CMTM8, CYP4A22, NFKBIZ, MAB21L4
Column: 41598_2018_25462_MOESM2_ESM.xlsx-S6_SNVs_high_VRD_low_expr-Unnamed_19
Caption: Supplementary Tables

Genes (534): SCAF1, JADE2, BRD7, ANKHD1, RBBP6, DR1, PROM2, TWSG1, RYK, FAM107A, ARHGAP35, RPL23A, SULT1A2, MAP4K3, PAFAH1B1, ACE, ROS1, PXDN, PRKAB1, INTS3, SH2D3C, PANK3, KLHL25, LILRB4, SLC39A10, WBP4, COL4A2, TCP11L2, ZNF615, DKKL1, SLC25A36, NCDN, VKORC1, TBCE, AFG2A, SLC39A11, TMEM150A, CDH5, NUP210, PSMB7, TNPO1, USP6NL, XCL1, TRAK2, MRPL32, ZHX2, SH2D4A, TNFRSF21, CLASRP, SP3, SUPT7L, PMS2, PCDHB16, PRKCH, KIAA1671, EFNA5, TXNDC11, RNF26, MRS2, PUS1, NUP62, ZFC3H1, PON2, SIAH1, ADCK2, KCNJ8, DDX19B, MAN2A2, MAP6D1, TNRC6B, SDHAF4, HEG1, DNMT3B, COPS7A, IFT122, LNX1, CCDC112, KLHL36, FZD2, UTP25, BOP1, NDST1, SPATA33, SERTAD1, ILDR1, CD86, TUBGCP5, ABL1, MRPL2, ARHGAP17, FBXO38, RSRC1, NID2, S1PR3, SYNRG, FCGBP, CRIP3, EPB41L5, ADAM17, KDM5B, TRAM1L1, DSTYK, GALNT6, ADGRL4, MYORG, EFEMP2, MUC6, FAM171A1, NFATC3, FPGT, TMEM53, REV1, IFI44, GNA14, RAB21, CYB5D2, PIAS2, TPRA1, PIK3CA, HDAC4, PTPRC, NOP56, PALMD, PIK3R2, ATF7, JARID2, DNMT3A, JMJD4, ADAMTSL4, CLCN7, CLPX, BBS9, UBQLN4, GOLGA3, DNAAF5, PSKH1, ALDH1B1, TP53, ETNK1, RIN3, CLEC4E, NFS1, UBR4, GABPA, SYNJ2BP, NUB1, DOK1, NXPE3, C1orf198, DVL1, TUBGCP2, COPS4, FARP1, LRRC19, CHKB, RGL1, PIGR, ZMYM4, RPP30, BLTP3B, ATPSCKMT, ECHDC2, OVOL1, EPHB3, CLYBL, KHK, NEDD1, SLC6A12, SETBP1, ATG5, EPPK1, MCM3, HNF1A, ABCB1, PRMT5, KLC3, SEMA4F, ZNF287, TRIP11, POLR1C, APBB1IP, PRR12, RPN1, LCOR, TET3, HIP1, COL22A1, PNRC1, CSNK1D, PRR5, MTMR12, MRPL35, EHHADH, GEMIN4, DPCD, FOXA1, VEGFC, OSBPL8, WDR1, TCOF1, MGA, IRF1, SPEF2, MST1R, TERF1, TOP3A, RERE, ZHX3, BAX, DCP2, NOA1, TPSAB1, GTF3C3, USO1, ZNF613, MET, ANKRD12, HECW2, MASP1, ABI3BP, SLCO2A1, ATXN2L, PARP3, SLC27A3, CNN3, MEIS2, RANGAP1, SLC52A3, NOC4L, DEGS2, CCNB2, MACF1, ZNF609, KMT2D, LRBA, ZNF676, PTK2, FLT4, HSPG2, BNIP2, ZC3HAV1, RBM17, APPL1, DDX60L, BRF2, MAML1, NRDC, GON7, MCRIP2, TEX10, RBM12B, AFF1, RAB42, SEPSECS, UBTF, RYR1, PDE9A, C5, AXIN1, ZBTB14, NCAPH2, BRD8, SF3B3, ABAT, ARID2, SLC7A1, ARHGEF26, CD82, ADGRF5, CHFR, SETD5, POLR2B, ITGA6, PRAG1, ATP9A, DMXL1, UBR3, CFAP91, BCAS3, BRD4, IGHMBP2, GAK, PDZD2, ZSWIM5, CREB3L2, PPT2, TBXAS1, ARID1A, CYB5R4, ZNF532, KIF1C, RAD23B, TEAD2, FAM161B, ZNF100, RPSA2, PMEPA1, FGFR2, SACS, XRN1, PDZRN3, ATM, MBD5, ITPRIP, NAA25, AFMID, PCID2, RESF1, CSF1, TRIM35, RAB11FIP3, PLPP2, ADGRL1, SRD5A1, HIVEP3, CACUL1, PRDM1, ASB1, MOSPD3, ERCC1, PTGR3, AKAP9, PIK3C2B, DLST, PSMB2, ENTPD2, USP48, TMEM74B, AP1M2, CYREN, EBNA1BP2, RNF31, SSU72, RPAP1, PDXP, DHX32, NSMAF, VAMP2, VCAM1, TRAF3IP2, MAP2K4, SERTAD4, ZMIZ2, PCOLCE2, ORC3, NAGA, SCAF4, NCOR2, RAP1GAP, ORC2, FRZB, DCAF1, ZNF687, PYCR1, CDKN2A, PLAGL2, RTN2, MTREX, SVEP1, SMARCC1, EHD1, OXSM, RBMS2, TRIB3, ARHGAP32, NCOA6, ALDH6A1, SMURF2, MIDN, ZMAT3, FHOD1, TIMM50, CD14, PCDHB7, DNAH11, RIN1, ABCC5, KANSL1, CAMTA2, GLCCI1, ETV5, CXXC5, DENND1A, HAUS5, STX11, SIAH2, B3GALNT2, ACYP2, DYNC1H1, ANKRD27, KIDINS220, COL6A2, CDC14A, PLEKHM1, IQCE, DOP1A, SLC39A1, ZNF780B, DENND1C, SAMD9L, ATF7IP, CELSR1, KIF21A, AGRN, SERPINA3, UBR5, LMTK2, SH2B1, CD302, EXOC1, TSLIG3A, KRAS, ZC3H3, MTR, SETX, ISCA1, RPS6KC1, ENOPH1, PLA2G6, CXADR, AKAP6, PROSER1, SLC7A8, TP53BP1, ALDH18A1, TSHZ2, SEC24A, NUSAP1, LZTR1, PPIE, LAMA5, PBXIP1, TANC1, MICAL3, DACT1, SVIL, PLAAT4, ZC3H14, GPATCH8, TAF6, TTLL5, UFSP2, ARHGEF3, EPOR, MRPL47, ULK2, WDFY3, ABRACL, ZMIZ1, MTHFD1L, NLRP1, PGM2, CC2D1A, ATOSB, MMAA, AKT1, CDH13, HOXA3, MX2, URM1, INTS5, ARHGAP5, MICAL1, TLN2, SEPHS2, SLC41A1, ZNF202, NDUFB10, MDN1, SNX19, YEATS2, ZNF277, PLEKHJ1, MTOR, LRP3, SLC39A4, TNRC6C, CTNNAL1, PAPPA, KMT5B, DUSP22, PSENEN, FIP1L1, LRRC42, BAZ1A, CKS2, NME9, NDUFV3, DZANK1, NCOR1, ACAD10, MSC, SSNA1, CCDC186, ZNF83, ZC3H4, RCE1, SAMTOR, TFCP2, ALDH1A3, ARNT2, MAP3K1, MYO1D, VMP1, ZWINT, ZNF592, CUEDC1, MDH1B, TNFRSF4, ZNF440, PCDH7, BAP1, UBXN10, SERP1, ODF2, ZNF423, NKD2, FNDC3A, PIK3R1, FASTK, SMARCA4, LSM6, TMTC2, FNDC1, CAP2, TUT7, SETD2, TBC1D22B, CUL7, FRK, IL18R1, ASPH, SMG9, KIF13B
Column: 41598_2018_25462_MOESM2_ESM.xlsx-S7_Somatically_altered_TFBS-Unnamed_1
Caption: Supplementary Tables

Genes (49): DYNC1H1, NFE2L2, ZNF592, SIPA1L3, PTPRC, UTRN, ARID1A, CEP170, MTOR, CTNNB1, TP53, SOCS6, ARHGAP35, EGFR, SETD2, PLXND1, NIPBL, SEMA4A, FGFR2, BLTP1, KMT2D, VCAN, ADAMTSL3, BIRC6, SPTAN1, JARID2, ZHX2, SMARCA4, KRAS, CABIN1, MICAL3, PDZD2, LRP1, KMT2C, DCHS1, NSD1, HSPG2, PXDN, PTPRB, KEAP1, LUM, MACF1, RNF213, PIK3CA, ODF2, KIDINS220, VHL, CDKN2A, ANKHD1
Column: 41598_2018_25462_MOESM2_ESM.xlsx-S8_Genes_with_5plus_variants-Unnamed_1
Caption: Supplementary Tables

Genes (283): SLC9D1, SATB1, ZMYM2, ARID1A, ZNF618, KIDINS220, ABL1, PKP4, SOX4, MTOR, ANKHD1, KDM3B, SETD1A, DOCK2, PRRC2B, JARID2, USP48, MYO10, TOPBP1, ZBTB14, DMWD, FPGT, MICAL3, TLR4, ADAMTSL3, FAT1, KLHL27, ANKMY1, ZNF318, EP400, PXDN, WDR25, DYNC1H1, SYMPK, FGFR1, PPP2R1A, VPS13A, BAZ2B, COASY, MDN1, TCF20, LUM, CCDC14, PCDHGB4, HMCN1, TMTC3, CTCF, SPTAN1, CUX1, PIK3CA, COL6A3, BIRC6, ATP6V0A2, NAV2, REC8, BBS9, DSP, EPPK1, LRP6, ADGRF5, PPP6R3, IPO13, UFL1, MACF1, CEP170, NOTCH1, GCN1, ARVCF, ZNFX1, ACSL1, KMT2B, SKIC3, TRRAP, CHD6, RPS29, IPO8, SETD5, KEAP1, CSGALNACT2, BICRAL, EXOC1, TNRC18, ZCCHC2, SBNO2, ARFGEF1, SLFN11, SETD2, TSC22D1, SPTLC2, TUFT1, KMT2D, ASXL1, PC, AXIN1, ALMS1, WIPF1, P3H3, LSG1, SUPT7L, PARP3, ZC3H4, WARS2, DNMT3A, POLR1A, GOLGA3, AGRN, ALOX5, RGL1, RTN1, PATJ, ARHGAP17, ICE2, ARHGAP5, EIF2AK4, KIF1C, N4BP1, CDKN2A, SLC2A9, KMT5B, EHD1, COL6A2, PLXND1, FGFR2, JMJD4, VHL, ZHX3, ODF2, BAP1, RNF213, ZHX2, DST, PLXNB2, DMXL2, RNF123, KMT2C, SF3B1, TP53, SMARCA4, TRIO, PRP4K, ZC3H13, PHF12, NCOR2, ATP11A, PTCD1, SIPA1L3, BPTF, SLC45A4, RFC1, GINM1, TP53BP1, KRAS, SAMD9L, GARRE1, TLE1, RABEP2, TYW1, TNXB, VCAN, CTNNB1, STX11, HIPK1, DAAM2, SCRIB, CNOT12, SETX, UTRN, MTMR11, COL4A2, IGHMBP2, DAPK1, TMEM168, TSHZ3, GPRC5B, SOCS6, ZFPM2, SON, PNPLA7, HPS4, SIPA1L1, BAHCC1, RESF1, ZNF484, DCHS1, KIAA1217, INTS5, TGFBRAP1, MST1R, RNF40, ATF7IP, BLTP1, PBXIP1, SEMA4A, HECTD4, BLTP3B, MON1B, SLC12A7, MAP3K10, NYNRIN, KDM2A, TAF1C, BMS1, CDK12, CHD8, USP6NL, FGGY, HECW2, MTMR4, GPHN, SDK1, UBR4, MYO1E, PCDHB5, COBL, EP300, TACC2, HELZ2, MYO18A, ARHGAP35, PDZD2, PPP2R5E, DAGLA, TASOR2, GBA1, PHF20, LRP1, NRDC, VPS13D, RBM5, SH2D3C, IFT140, CDH13, BCAR1, SZT2, POLR2B, NBAS, SMARCA2, ZNF423, EGFR, LRRC8D, INTS8, NIPBL, TP53BP2, PTPRB, SEL1L, PCF11, ALCAM, BRF1, ZNF184, LAMA4, AUTS2, CABIN1, BAZ1A, RBBP6, PTEN, SH2B1, NECTIN2, AKAP9, GTF3C3, PBRM1, DOCK6, FHOD1, ZNF592, ZNF777, MCL1, INTS1, ZFHX3, VIRMA, USPL1, RAD50, SYNE1, TET2, ZNF354B, SPTBN1, COL3A1, BCR, C2, BCAS3, HSPG2, NSD1, NFE2L2, FBXO34, PTPRC
Column: 41598_2018_25462_MOESM2_ESM.xlsx-S9_Genes_with_3plus_variants-Unnamed_1
Caption: Supplementary Tables

Paper: PMC5956099
